Paper: PMC5157985
Gene lists read by software from the paper's tables and supplementary files (Rummagene). Names were converted to human gene symbols, whatever the organism studied; row order is not kept.

Column: pone.0167453.s003.docx-0-S2_Table_Descriptive_of_sequencing_metrics_by_gene_region_in_the_CGA_cohort_1; pone.0167453.s002.xlsx-Sucessfully-tested_variants-Unnamed_1
Caption: **S2 Table**  Descriptive of sequencing metrics by gene region in the CGA cohort(DOCX)  Click here for additional data file
Genes (14): CHIA, FCER1A, IL33, IL4, IRS2, TSLP, CHI3L1, TNFSF13B, ABHD13, LIG4, IL5, IL13, IL10, STAT6
